Gene lists read by software from the paper's tables and supplementary files (Rummagene). Names were converted to human gene symbols, whatever the organism studied; row order is not kept.

Genes (5): AKT1, CCL16, LARS1, LCT, RUSF1
Column: fpsyg-06-01358.nxml--Abbreviation
Caption: to eight bony landmarks of the thorax and both hands via palpation (see Table **2**)  Anatomical landmarks used for the kinematic modelLACLRSLUSLMCRACRRSRUSRMC

Paper: PMC4566060
